Paper: PMC7105029
Source: Rummagene, which extracts columns of genes from supplementary tables. Genes are given as human symbols even where the study used another organism, and not in the table's order.

Column: mmc2.xls-Feuil1-Table_S1_Mass_spectrometry_analysis_of_NS4B-HA_-containing_protein_complexes_purified_from_DENV-infected_cells
Caption: Huh7 hepatoma cells (Figures S1B and S1C) and identified using mass spectrometry (Figure S1D; **Table S1**)  Table S1. Mass Spectrometry Analysis of NS4B-HA∗-Containing Protein Complexes Purified from DENVinfected Cells, Related to Figure 1
Genes (1213): HCN4, SKP1, LTF, FKBP11, LOXL3, U2SURP, RPN1, ATP5PD, SF3B6, MRPL13, ACTR3, SF3A3, ATP1A2, SERBP1, OBSCN, DACH2, ZC3HAV1, GM2A, ATP5F1D, TUBB4B, DLST, AKAP9, QRICH1, A2ML1, KRT6B, JUP, AHCY, LMNB1, HNRNPD, MYO1D, ITGAL, KPNB1, ENO1, CAP1, RPL15, VDAC1, RPS28, COL9A2, MRPL22, JCHAIN, FLII, NDUFA5, S100P, TPM4, IDE, KCNQ2, MRPL28, SRSF3, ABCF1, ZMYM6, RPL4, FMNL1, ATP5PF, LYAR, PHB2, SLFN12L, MRPL4, RPL7A, NCCRP1, SERPINA3, CCDC157, HSD17B11, WDR5, EXOSC7, SEC62, RPL3, HPX, FABP5, CNIH4, MRPS28, DMBT1, AHNAK2, FUS, ZMYM5, AP3S1, TIMM50, CTTN, TGM1, IMPA2, GGH, IGF2BP1, RPS25, CALD1, ANK3, CST4, MTHFD1L, MGRN1, SSB, TUBA4A, SLC39A14, LCN1, CAPZB, COPB1, AQP4, DAZAP1, MYH13, EIF3I, JAGN1, SIPA1L3, KIF27, RBM10, PRKCSH, TRA2A, CALM2, KRT9, CDIPT, AHNAK, COL5A3, SLC14A2, GRSF1, CTSA, LIMA1, GOLGA4, CAPZA1, SUPT20H, GSN, HNRNPH3, SSH2, VTI1A, CORO1B, DAD1, GAPDH, PKP2, DFFA, ZNF711, HSD17B4, ACHE, RPS24, ASB2, STRAP, FMR1, ELP1, NMRK2, SF3B3, PRDX2, ADM, BTBD18, RIOK3, SPTAN1, HSPA5, RALY, PXMP2, RTCB, ADPRS, KHSRP, H1-2, CMTM6, ATP2A2, FBXL5, TSLIG3A, DDA1, CACNA1S, RPL9, MAN2B2, G3BP2, SDR9C7, MYH14, CRB1, TUT4, RPL36AL, RBM3, CPD, CAND2, PHB1, DECR1, CHLSN, WDR82, TENM3, LARP4, SLC3A2, OGDH, CIP2A, NOPCHAP1, CASP14, MAB21L4, TNRC6A, USP11, DDX41, GBP1, XRN2, PYM1, KPRP, PRPF39, DDX6, HM13, ERLIN1, HSPA9, MRPS5, HNRNPL, MYH15, AIRE, EEF1B2, G3BP1, CRNN, HNRNPAB, ACADL, EXOC8, CCDC60, FADS2, RPS15A, FXR1, COPG1, SSRP1, MRPL54, RPL36A, NSFL1C, MYL9, MYLK, MSI2, SAR1A, KNG1, MMP17, EIF2S3, PPP4R2, PSMD2, RPS20, CKAP4, RPS8, LTA4H, WWP2, MYL12A, EIF3H, ZG16B, CSPG4, DAP3, CLSPN, HEXB, DCTN1, DOCK2, VAV2, TMEM131L, MRPS34, ATP2B1, ESYT2, RHBDD3, CHCHD3, EXOSC6, MRPL39, ZGPAT, CLIC1, ZC3H15, ZSWIM6, TWNK, SGK2, NDUFA8, ATAD3A, ARHGEF2, IFNA14, PLS3, EPRS1, CST6, HSP90AA1, DST, INTS2, C8orf34, LGSN, SURF4, DSG1, USH2A, H1-5, GGCT, RDH12, TMBIM6, DNAJB11, CTSG, YWHAZ, TMED10, ECI2, ACTN4, ACP3, SEMG2, CLASP1, FMO4, PNKP, NEIL1, PSMA7, PGK1, RNF213, PLCH1, CNOT3, HSPA8, ME1, SRSF7, DHRS7, SEC16A, A4GNT, HIGD1A, CA2, RPL10, EIF3K, YBX3, NR1I2, MLH1, PPIA, NRAP, PDGFC, RPL18, TRIM64C, RPS21, SERPINB3, VPS54, CPSF6, PDE4D, NUDT12, LMO7, FAU, FMNL3, SNRPG, PLG, CWF19L2, QSOX1, DSC1, PSMD1, NEUROG3, YWHAB, RAB5C, AP2B1, SUPT16H, EXOSC3, C9orf43, KAT14, NLRC3, PARP1, ITIH3, ZNF98, NELL1, SLC25A5, DOK7, ZDHHC17, ATXN10, SERPINB12, CALR, RPL21, EZR, RNASE7, BAG5, BCAP31, ATP5MK, PTCD3, TUFM, IGF2BP3, HACD3, COX5A, RPL5, RPS13, KIF14, PPIB, MAVS, CCDC120, CWC27, S100A9, S100A11, RPS11, PSMC2, SLC25A3, EWSR1, IL18RAP, NUDT16L1, GOT1, ERH, SOD1, ACIN1, USF3, LRIG1, DDOST, RPS16, RPL13A, SAR1B, PIK3C2G, PTOV1, MDH2, SYNE1, THNSL1, S100A8, GIT1, ASAH1, SUCO, FAM120A, PDE5A, HSPD1, CFL2, C19orf67, DNA2, TECR, SFN, TUBB2A, WDR1, EFCAB14, MTCH2, HDLBP, DHX30, NADK2, PCBP1, SRPK2, IGF2BP2, TMEM86B, TENT4A, H1-0, UGP2, XRCC1, NAV3, TMX3, VPS50, KHDRBS1, SCGB1D2, NUCLEOLIN, YWHAG, HAL, VDAC3, TEFM, TAX1BP1, MYL12B, TPM1, MRPS31, TAF6, HBA2, CACNA1D, EIF4B, FN1, TLR2, HNRNPA0, TPM3, DIRAS2, DHCR24, TMED9, LCN2, ZBTB14, APOD, CHD7, IMMT, SART3, MRPS7, SERPINB5, TBATA, DNAJC11, SEC61A1, KMT5C, BAG2, DNM3, SNRPB2, OGT, LRRC73, BAG4, PLEC, ANKRD26, RPS4X, JMJD7-PLA2G4B, MYO9B, RALGAPA2, S100A7, CCT4, CHMP4B, BIRC6, ATRN, SEC61B, CSTB, NUDT14, NF1, GRK7, NDUFV1, GNE, PKM, STAU1, ATP5F1C, MIF, SHROOM3, SPECC1L, MOV10, MRPL15, UBP1, TWF1, PDGFA, RAB7A, TRIM29, CLIP2, NPM1, NCOA7, TYMP, ATP5MF, ALDH3A2, RPL7, RBBP4, RPS27A, TUBB, APOB, CKMT1B, CALML5, RPS27L, RPTOR, SFPQ, TECPR2, AK9, NACA, NIFK, NSUN2, KIF6, PSMA2, SEMA3A, ATP1B3, DENND1A, RTL5, MYH10, GSTP1, IL36G, PARP3, MAPK7, HNRNPH1, SLC16A7, GARNL3, RPS14, AP2M1, EEF1AKMT2, HBB, XTBD1, TMEM106B, ERAL1, PGRMC2, HK3, DDX18, RPN2, SRSF2, SLC5A2, IMPDH2, KRT2, ICAM1, MDH1, H4C8, STATH, ANXA2, PSMC1, HNRNPUL1, MTCH1, GOSR1, DSP, TF, AIMP1, RPS17, CAPN1, JAK1, ATP1B1, AGR3, P4HB, RRBP1, ACTBL2, GYS1, USP10, RPL28, RPS26, ARL1, SLC44A5, SNRPC, ATP5F1A, PCDH18, FIP1L1, EIF4A1, SDF2L1, SEC14L1, EEF1E1, ASCC2, RNF38, PSMA4, MYH9, SEC16B, CLGN, KIF15, LSM12, RPL27, UGGT1, RPL36, PRRC2C, TFB1M, PC, PABPN1, CLPP, CST1, NAP1L1, IL3RA, RAN, PSMB1, LACRT, NUFIP2, RPS2, EEF1A1, DIPK1B, RPL8, HAT1, ZNF787, MYL6, RACK1, IGFL4, VPS41, STX11, TBX4, DAAM1, RPS3, OARD1, LRRC71, ART3, CORO1C, PPP1CC, VPS53, TXNDC11, THRAP3, USP15, COX7A1, HSP90B1, ADISSP, RPSA, H1-4, RNH1, MYH2, MTDH, CCDC167, HSP90AB1, APMAP, COPE, RWDD3, DBI, MRPL44, DNAH3, PAWR, RPL29, NUDT21, MAOB, EEF1D, GNL2, RPL22, HNRNPR, NAV2, KLRK1, MRPL24, U2AF1, TXN, CLTB, BLMH, CAT, HNRNPDL, SPTBN1, ITCH, NDUFAB1, CLTA, COPA, CCDC124, STN1, PON2, ARHGAP25, TTLL8, LSMEM2, FUBP3, PRKG2, CAMSAP2, MRPS27, AIFM1, TMA16, TCP1, BCLAF3, KIF2A, FLNA, HADHA, SNRPD2, DCD, PRDX1, PTBP1, RABL3, CENPE, LDHA, MRPS22, RPL38, CACTIN, GRB2, TRIM21, RNASEL, DMD, CALML3, PPL, SEC11A, SLC75A1, ADAR, OCLN, LATS1, DPYS, ALDOA, ASPRV1, PCNT, MYO18B, MAT2A, DHX9, CHRDL2, RPS6, TOMM20, TNRC6B, EVPL, MRPS26, ATP5ME, ARAP1, CTSV, C1QBP, DDX21, ATP5PB, GANAB, REXO5, LYZ, RPL27A, RPL35, SNRPD1, TRIM28, HNRNPA3, NPEPPS, RAP1GDS1, SERPINF1, TKTL1, C1QC, PKP3, POLG, FAF2, BBS9, MATR3, MYO1B, RBM14, RPL30, TAF3, LRP5, RPS15, CUL4B, MYO5A, SETMAR, LTBP4, COL1A1, OSBP2, FTL, TNKS2, NMI, MARS1, SF3B2, RPLP1, ILF2, HSPB1, ZNF90, IK, PCBD1, MRPS18B, CAV1, FHDC1, NKX2-1, HPS5, H1-1, HNRNPH2, ARMC6, RETSAT, ZDHHC23, SCD, ARF4, NUBPL, SLC25A1, LGALS3, MARK4, ERICH6, EXOSC4, PATL1, TRA2B, DHCR7, HNRNPM, UGDH, RTRAF, HNRNPA2B1, EFTUD2, GFPT1, RBX1, DRG1, PARK7, SSBP1, LMNA, CNTRL, STK26, KRT1, SPATS2L, RPS3A, IRS4, NCOR2, PUF60, IMPA1, MRPL1, ALPI, NBPF3, LRRC55, AKAP8, TCEANC2, CSDE1, SERPINA1, PPP4C, TGS1, SLC25A11, PSMB4, LGALS7B, DSC3, FASTKD1, CCT5, NDUFB4, DNAH2, PURA, ELAVL1, SIK3, GHITM, RPL10A, LAMP1, TREX2, MRPL11, STT3A, DHX15, DBN1, KATNIP, EHMT1, RPL24, AGO2, SHBG, ZC3H7A, RBMX, PIEZO2, NAMPT, RNMT, SOX6, GRAMD1C, SLCO2A1, RPS9, MRPL43, PDIA4, UBXN7, ZCCHC9, SYNCRIP, VAPA, SRRT, USE1, ARG1, SERPINA12, STARD7, LRRFIP2, ARID1B, DARS1, MAP4, EEF2, SRP14, MTAP, RPL23, ATP5MG, DSTYK, LY6D, SSR1, KIR2DL1, ATXN2, RAB6C, LDHD, KARS1, IPO8, MAGEB2, NCBP1, HDAC6, RPS23, PNN, VPS33A, ELK1, RHAG, RPL31, SEC13, GLUL, PGRMC1, EXOSC5, CCR9, SERPINB7, SF3B1, LIN28B, ARPC1B, MRPS17, RFPL1, ARPC2, CABYR, ALDOC, EIF2S1, KLHL12, RPS5, SPTBN5, PSMA6, HNRNPA1, TAF8, DDX3X, NUAK2, PITHD1, NECTIN1, ARPC4, TGM3, PRKRA, CEP78, COL6A3, CCDC146, SNRPE, MRPS2, ATP6V1A, CTSD, EIF4G1, IVL, RPS10, CLU, SCGB1D1, USP20, ACTR2, PCBP2, SNRPD3, LRRC59, PDCD11, CACNA1E, CLCN6, TFCP2, SLK, RPL19, EREG, CAPZA2, ANXA1, LARS1, ATP5PO, ST7, ANKRD18A, PEG10, PCNA, H1-10, TMOD3, FLOT2, ZMYM1, ANKLE1, DSG2, MRPL48, SF3B4, MARK3, LARP1, PNP, PIP, GLIS3, GRM8, AHSA1, NIPA1, CCT2, XRCC5, DDX1, HSPA1B, STX7, RPA1, PID1, SRP9, GALK1, RPL18A, ANKHD1, CPSF7, CHAF1A, YBX1, TCTN1, TEX47, DNAJC9, GARS1, OBI1, NCLN, AAR2, CELSR1, CANX, RPLP2, EIF6, MCM7, AP2A1, SKIL, BCAM, ITGAX, RPL14, ATP1A1, ILF3, ALYREF, PRPF19, SRSF6, ANXA4, GADD45GIP1, MLF2, TMPO, MMAB, QSOX2, YWHAE, STK40, PHLDB1, TFAM, GRIA1, RPS29, CCDC47, PPP1CA, DNHD1, BPIFA1, RAB18, COL1A2, RPL32, TIGD4, CIRBP, CSNK1E, PSMD3, SUPT7L, ATXN2L, ERP44, RPL6, NPNT, SNRPA1, AZGP1, LYPD5, CSE1L, RPL12, NCOA1, LPGAT1, SRPRB, SCAMP2, EIF3F, DNAJC10, DNAH10, GLRX, UPF1, TOP1, FYCO1, SNRNP70, HES7, TUBB6, RPLP0, ETFA, PEBP1, PPP1CB, TPI1, MAP4K4, FGF11, PSMA3, ALOX12, TCEA3, NONO, TACO1, CLPTM1, TALDO1, GPATCH2, DDX17, RPS27, P2RX3, APTX, SRSF1, THUMPD1, DPT, PHGDH, DHX36, LAMA3, C2CD3, BTAF1, TMBIM1, RIN1, ZNF763, PURB, SQSTM1, FCGR2A, CFAP100, APOL2, PDIA6, STOML2, AP3D1, TMEM109, ARIH2, PABPC4, HSPH1, DNAH12, SDAD1, FLOT1, DDX5, SERPINB4, ANKRD28, HNRNPC, U2AF2, YWHAQ, CAPG, FREM2, MASTL, FAT4, RPS7, CSTA, APOA1, LRRC40, MRPS14, CCDC71, PKP1, SET, RPS19, SEL1L, DSTN, CENPS, ERLIN2, GRWD1, HNRNPCL1, GSDMA, SMC1A, RAB14, MTOR, STOM, PSPC1, NDUFB10, RBM39, BYSL, TFG, HNRNPF, TRIM22, SSR4, KRTCAP2, EIF2S2, DNAJA1, TMEM263, USP24, POF1B, VAMP8, C3, PNO1, PALB2, HNRNPU, PSMB6, GLYAT, SYCP1, CAPRIN1, RPL35A, PIGR, RAB36, HNRNPUL2, RPL13, SPG11, ARPC3, EIF3B, RASAL1, SAA4, SLC4A8, PUM3, PNMA2, SNRPA, NOC2L, MRPS23, PABPC1, HNRNPK, LARP4B, H1-8, SPCS2, RPS12, YIF1A, EMD, POLR2A, ITIH4, VCP, HMMR, MAP1A, TUBB4A, A1CF, S100A14, ECM1, ITGA10, PUM1, PCMT1, TIA1, XRCC6, VIL1, SEMG1, SMO, RPL34, PSMD7, VCL, CHUK, SRSF9, LTV1, GOLGA8R, COL4A2, CDC5L, B4GAT1, GCC1, PSMA1, DTWD1, PLK1, RBFOX2, SELENOS, GAS2L1, DNAH8, NCBP2, GPRIN1, LRAT, MLEC, BANF1, SSR3, PSMA5, ENPP1, VDAC2, DIMT1, AFG3L2, CPA4, A2M, SERPINB1, RPL17-C18orf32, MYL1, TRPC6, VIM, RPL11, HRG, SMARCAD1, CLTC, QPRT, ATP5F1B, GBF1, WDR91, TFRC, GRHL1, MRPS35, RPL23A, TIAL1, RAB1B, GPC6, SCGB2A1, PON1

Column: mmc2.xls-Feuil1-Unnamed_9
Genes (1208): GBF1, CEP78, TEFM, RDH12, MAN2B2, NCLN, ZDHHC17, RPL27A, PDIA6, C9orf43, KPRP, RPL32, TALDO1, RPL24, SUCO, RPS13, APOL2, ARG1, EWSR1, SSR3, PSMA2, MCM7, AIFM1, LTV1, TOP1, TRIM10, CCDC157, TAF6, FGF11, NMI, GARNL3, CFL2, IRS4, SRPK2, RBM14, HIGD1A, AP3S1, KIF14, YWHAB, IMPA2, SUPT7L, LRP5, SLC25A11, S100A14, RAB18, STATH, NUFIP2, PTOV1, BAG5, RPL14, PSMB1, DOK7, RHBDD3, VPS50, COL4A2, POLG, TCTN1, UGDH, RPL36AL, ITCH, PKP3, RTRAF, ARAP1, TCEANC2, NDUFB10, RASAL1, ALPI, CALR, ANK3, BYSL, CKAP4, NUDT16L1, SLC39A14, MMP17, PSPC1, HSPB1, CWC27, PKP2, USP10, HBA2, PCMT1, TPM3, PON2, RABL3, ERICH6, RPL18A, KRT6B, ATP5ME, SOD1, AHCY, ANKRD18A, CLASP1, MARK4, LGALS7B, NCOA1, S100A11, ATP5PF, S100A9, ANXA4, SCD, NF1, LY6D, SERPINB3, LCN2, PIGR, TMEM131L, MRPL13, ATP1B1, TAF15, LMO7, RPL22, HSPA9, RPLP2, CLGN, DNAH2, ERLIN2, APOD, TNRC6A, RPL21, GPC6, RPS19, SF3B3, STARD7, SLFN12L, CCDC124, LRRC71, MTCH2, MRPL54, PGRMC2, ARHGEF2, DDOST, FTL, HNRNPK, ZMYM5, AAR2, ZMYM1, GRWD1, ZNF763, CCT4, MYH15, HNRNPH2, NPM1, USP20, CAPN1, TWF1, DCTN1, NDUFA8, PLS3, FASTKD1, AP3D1, NELL1, SRSF9, BTBD18, ZC3HAV1, IMPA1, G3BP1, MYO18B, EIF2S3, TFRC, P4HB, RPL28, MGRN1, TUBB2A, RPL23A, RNH1, PHGDH, FIP1L1, SF3B2, OGDH, NONO, YBX3, GRM8, DHX30, PARP1, RPSA, LRRC59, CLTA, MRPL15, U2SURP, PCNA, JAGN1, EPRS1, CHAF1A, SF3B4, AZGP1, MOV10, SART3, DAD1, CSTB, USH2A, CORO1B, MRPS21, DHCR24, CDIPT, TACO1, MYH9, RPS27A, BTAF1, TLR2, ATP5F1D, VDAC1, QPRT, DNM3, H1-0, LCN1, TRIM22, XRCC1, RPS8, CACNA1D, DARS1, HAL, TECR, NOC2L, PRKG2, CPSF7, OCLN, ADM, ANKRD28, SPTBN1, MIF, ALDOA, ATP5PO, PARP3, RPL13A, PARK7, CST4, SSH2, IVL, CCR9, FLNA, CHMP4B, NDUFA5, PPP4R2, TMED9, CSE1L, PAWR, PYM1, TRA2A, EIF3H, HPS5, HNRNPH1, OBI1, SERPINB1, QSOX2, NUAK2, YWHAQ, TUBA4A, WDR1, DSC1, VAPA, JUP, RPS27L, ITIH4, MRPS17, SETMAR, FMO4, MRPL43, ARIH2, PITHD1, TIGD4, GLUL, PABPN1, COL1A1, RNF213, SRSF3, DSG2, H1-5, DDX41, LARP4B, SFPQ, PCBP1, RPS24, TGM3, A2ML1, RPL3, RPA1, KIF15, RAB1B, EXOSC5, LACRT, RPS25, PALB2, NECTIN1, COL9A2, CFB, HNRNPL, AKAP9, TRIM28, TXNDC11, EHMT1, LMNA, PRDX2, KRTCAP2, AGO2, RPL36A, RBFOX2, PSMB4, ATP5MF, DNAJA1, SEC11A, SNRPB2, SEMG2, DNAH3, OGT, SEC14L1, ZNF90, LRRC73, SPTBN5, ZNF711, RBM3, SEL1L, CALML5, BCAP31, DPYS, RPS7, RPL10A, SYNCRIP, GRSF1, SF3B1, COL5A3, PLEC, NLRC3, RBX1, ITGAL, FAT4, MRPL22, TGM1, GGH, GHITM, ATXN2L, RPS2, TXN, SCAMP2, CTSG, SIK3, RPS9, VPS41, ZDHHC23, DIMT1, DTWD1, CRB1, H4C8, LGSN, RPL31, RPLP0, DHCR7, TENT4A, DHX9, KHSRP, LOXL3, EFTUD2, COL6A3, JMJD7-PLA2G4B, RRBP1, QRICH1, RPS29, SNRNP70, SNRPD1, MRPS18B, ERP44, STOM, MTAP, TAF8, TCEA3, MDH2, RPL4, DDX6, PPP4C, ADPRS, KNG1, RPL13, PLK1, NUCLEOLIN, DDX3X, RPS23, RPL34, KLHL12, ARHGAP25, ANXA2, ZG16B, PLG, KIR2DL1, CLIP2, MRPL46, EXOSC3, SIPA1L3, FREM2, NCBP2, CDC5L, S100P, ERLIN1, CPSF6, PSMA5, C19orf67, LPGAT1, NAV2, EIF2S1, SPCS2, CACNA1E, MTHFD1L, GLYAT, OARD1, MRPL48, XRN2, KIF27, SAR1B, LRIG1, H1-10, TMPO, RAB36, PCBP2, CTSA, BBS9, MYH10, SLC44A5, POLR2A, TUFM, PIP, APOB, KCNQ2, ARL1, NPEPPS, ESYT2, HCN4, SRP9, MLEC, MRPL1, SNRPD2, PRRC2C, RPL19, HNRNPA3, TMEM86B, AHSA1, MYL6, APMAP, USE1, PPIB, NIPA1, VPS53, AHNAK, MYH14, PC, VIL1, VPS54, ADISSP, TMX3, DNAJB11, ASAH1, LRRC55, RNASEL, CUL4B, SKP1, MRPL4, PDGFA, RNMT, ZC3H7A, SERPINB5, NACA, TPM4, CDSN, RPL15, ANKRD26, PURA, OBSCN, HRG, FBXL5, PRKRA, SERBP1, PUM1, MRPS14, PSMA3, ASCC2, AIMP1, TRPC6, PID1, HNRNPA2B1, USP11, PSMB6, SLC16A7, TUBB6, IDE, ALYREF, HNRNPU, SSRP1, MAOB, A2M, DFFA, RPL10, ART3, EIF3I, COPE, A4GNT, MRPS5, USP24, SLC25A5, EIF3F, ATP5PB, LAMA3, ZNF98, KATNIP, UPF1, TIA1, MLF2, RPS20, RPS12, DMD, TMEM263, RAB5C, LYAR, SCGB1D2, ZSWIM6, DDA1, MYO1D, C3, PURB, ARMC6, LMNB1, CST1, DIPK1B, GRIA1, DNAJC11, MAT2A, TECPR2, ZC3H15, CIRBP, HNRNPH3, ARID1B, SNRPA, LIN28B, ACP3, ELAVL1, CTTN, TMED10, OSBP2, RWDD3, EIF3B, PUF60, DNA2, RPL9, NCOA7, CAPZA2, EIF4B, HBB, EIF4G1, CLTB, LARP1, RPS16, VAMP8, ATP5F1A, SUPT20H, IGF2BP2, EFCAB14, UBP1, CCDC146, DHX36, SNRPA1, PTCD3, SLC25A1, STK26, PLCH1, TOMM20, MRPS22, TKTL1, HM13, HES7, FAM120A, PNO1, NDUFAB1, CALD1, CAV1, GALK1, FLII, GAS2L1, CCDC71, MRPS2, DDX5, RNF38, NUDT21, PRPF39, ATP2A2, PSMA4, MAPK7, TBX4, HP, PABPC4, LRRFIP2, ASPRV1, SEC61A1, SPATS2L, HSPD1, AKAP8, SRSF6, SURF4, MYO9B, SPECC1L, MTDH, AGR3, GPRIN1, GRAMD1C, ERAL1, ALOX12, EIF2S2, CSTA, GYS1, HEXB, RAB7A, PSMA6, CLPTM1, H1-4, NR1I2, CCDC60, DPT, ATP1A2, FUS, DAZAP1, RNASE7, KRT1, HADHA, DMBT1, HDAC6, RBM10, PDIA4, AP2A1, SF3A3, ANKHD1, SERPINA12, BANF1, MRPL39, ACTN4, USF3, NADK2, RPL29, PNKP, TREX2, EEF1E1, NKX2-1, NCBP1, PSMB3, RPS18, MRPS23, TRA2B, RHAG, NCOR2, AIRE, NCCRP1, RBBP4, DNAH10, CSDE1, CCDC120, PPIA, TUBB4B, CTSD, LDHD, IGF2BP3, SAR1A, DECR1, HSD17B4, DHX15, SNRPG, CLTC, SPG11, ATP5F1C, PRDX1, GPATCH2, ITGA10, RPS14, SYCP1, ILF2, MSI2, HSP90AA1, LTA4H, STAU1, SLK, RPS26, MRPL44, TAF3, ARPC3, CLCN6, ELK1, CRNN, RPL23, S100A7, PDE5A, TRIM64C, HSPA5, RAB6C, PXMP2, ATP5MK, COL1A2, EIF6, HMMR, ADAR, RPN2, FLOT2, RPTOR, EXOSC6, KRT2, XTBD1, SLC14A2, NAP1L1, PNP, SRSF7, RPLP1, CENPE, CAP1, WDR91, HNRNPCL1, RPS15, ARPC2, PCBD1, SEMA3A, VCL, STN1, SEMG1, TSLIG3A, EIF3K, CST6, LYPD5, NEFL, CWF19L2, GIT1, PABPC1, ACIN1, DNAJC9, PDCD11, MYL12A, PKM, USP15, EEF1A1, PSMC2, PIK3C2G, ZBTB14, SEC13, RPS28, MYH13, ST7, HNRNPM, LSMEM2, LTF, WWP2, APOA1, FXR1, SHROOM3, CLSPN, MRPS34, GADD45GIP1, GOSR1, TRIM29, PTBP1, S100A8, MATR3, ELP1, SRSF1, DDX18, PDGFC, NEIL1, PPP1CA, PPP1CB, CLU, GOT1, EREG, SEC62, RPS3A, DENND1A, KMT5C, SLCO2A1, IGFL4, RBM39, ABCF1, HSD17B11, SRRT, FLOT1, TTLL8, NRAP, MRPL28, ZCCHC9, PON1, STOML2, COPB1, GNL2, ACADL, PHB2, SQSTM1, DDX1, EEF1AKMT2, ENPP1, SHBG, AQP4, HAT1, PDE4D, MRPS35, LGALS3, NIFK, DSP, WDR82, NDUFV1, RPS15A, CCDC47, IMMT, ZNF787, FMNL1, SRSF2, GOLGA4, CFAP100, GRK7, H1-8, MYO5A, IMPDH2, SPTAN1, SSBP1, CCT5, MAP1A, CLIC1, RPS21, IL36G, CCT2, C8orf34, CNIH4, SNRPD3, RETSAT, LTBP4, ARF4, RIN1, SRP14, PPL, PKP1, SLC4A8, TCP1, STK40, NUDT14, EXOC8, ACTR3, SSR4, ACTR2, VIM, EXOSC7, HNRNPDL, GM2A, IGF2BP1, H1-2, DACH2, ATXN10, RAN, VDAC3, SERPINB4, NPNT, HNRNPA0, MRPS27, PIEZO2, JAK1, AP2M1, PRPF19, COPA, CSNK1E, STRAP, RPL27, CAPZB, G3BP2, DAP3, CHD7, EIF4A1, FADS2, IL18RAP, ATP5MG, DSG1, TGS1, EEF1B2, RPS6, CLPP, SMC1A, BPIFA1, MYO1B, ACTBL2, CACNA1S, NAV3, FAF2, INTS2, ATP6V1A, ECM1, TMOD3, MRPS7, CAPZA1, PGRMC1, CHLSN, CMTM6, CAPG, TMBIM6, ATP1B3, CAT, HSPA8, MYL9, TEX47, CAPRIN1, GLIS3, YWHAE, ZMYM6, MLH1, PCDH18, SERPINB7, CPA4, EMD, CORO1C, DOCK2, FCGR2A, COX5A, IL3RA, GRHL1, RPL30, KRT9, RALGAPA2, GLRX, RIOK3, PUM3, CHUK, RTCB, DNAJC10, NSUN2, POF1B, BLMH, DNAH8, HNRNPA1, RPL5, RBMX, GSN, ZCCHC3, DCD, RACK1, MDH1, ATP5PD, MMAB, P2RX3, RPL11, SDF2L1, SKIL, SAA4, HNRNPUL2, U2AF1, MAB21L4, GANAB, NEUROG3, STX11, CASP14, CHRDL2, CNTRL, SFN, MAP4, SET, ASB2, FMNL3, ATRN, DDX21, GFPT1, RAP1GDS1, ATXN2, RPS27, ANXA1, BCLAF3, YWHAZ, SLC5A2, ERH, MARK3, CALM2, SDR9C7, KIF2A, MT-CO2, GBP1, PSMD3, BAG2, MRPS31, TMA16, IK, DBI, JCHAIN, ME1, FMR1, TIMM50, EEF1D, U2AF2, FKBP11, ANKLE1, ARPC4, VAV2, DRG1, HNRNPUL1, VARS2, PNN, KHDRBS1, SSB, MYH2, PPP1CC, XRCC6, NOPCHAP1, C1QBP, STT3A, PSMA1, UBXN7, ALDOC, SCGB1D1, PHLDB1, SDAD1, HSPA1B, SUPT16H, LRRC40, THNSL1, TBATA, DSC3, VCP, HNRNPD, THUMPD1, ATP2B1, PATL1, AP2B1, RPL12, CSPG4, SMO, TAX1BP1, A1CF, SERPINA3, C2CD3, PRKCSH, FAU, TF, HNRNPF, TFG, IPO8, HSP90AB1, SMARCAD1, RPN1, EEF2, ITIH3, UGP2, LIMA1, PEG10, HNRNPC, RPL35A, HSP90B1, SNRPE, RAB14, CHCHD3, MTOR, GSTP1, LYZ, MYL12B, COPG1, RPL18, LDHA, DDX17, RTL5, NDUFB4, VTI1A, CTSV, FYCO1, TNRC6B, NUDT12, SRPRB, TUT4, KPNB1, WDR5, XRCC5, CABYR, SGK2, TMEM106B, HPX, AK9, GRB2, MAVS, LARS1, TPM1, SEC16B, DNAH12, CACTIN, RPL8, EVPL, MAP4K4, DSTYK, BIRC6, TIAL1, NBPF3, RFPL1, ECI2, UGGT1, KARS1, MAGEB2, SOX6, ITGAX, CNOT3, CPD, DLST, MRPS28, PSMD2, YIF1A, CA2, BCAM, TYMP, GGCT, FUBP3, HNRNPAB, LRAT, FABP5, PSMC1, PSMA7, TPI1, RPS3, SEC16A, PEBP1, YBX1, CIP2A, RPL7A, MRPL24, STX7, RPS5, LARP4, LAMP1, H1-1, SYNE1, ACHE, ATP1A1, IFNA14, ARPC1B, SSR1, HK3, SNRPC, CALML3, ILF3, SRCIN1, SLC3A2, CELSR1, THRAP3, TNKS2, MASTL, SERPINB12, KLRK1, PSMD7, VPS33A, SERPINA1, RPL35, PSMD1, DST, COX7A1, DBN1, CAND2, ICAM1, MRPL11, FN1, CANX, DIRAS2, EZR, RPS10, DHRS7, DSTN, ATAD3A, BAG4, GSDMA, GNE, PGK1, AHNAK2, ZGPAT, SEC61B, EXOSC4, HSPH1, RALY, LSM12, HACD3, TFB1M, C1QC, CAMSAP2, RPS4X, KIF6, TFCP2, SLC25A3, PHB1, MRPS26, NUBPL, MTCH1, SCGB2A1, NSFL1C, AFG3L2, CCDC167, CKMT1B, GAPDH, SLC75A1, MYL1, NMRK2, MYLK, NAMPT, PCNT, VDAC2, RPL36, ATP5F1B, QSOX1, FHDC1, APTX, TFAM, TUBB, RPL7, TRIM21, ALDH3A2, PNMA2, ENO1, YWHAG, ETFA, TMBIM1, TMEM109, HNRNPR, DAAM1, DNHD1, HDLBP, GCC1
